Source: Rummagene, which extracts columns of genes from supplementary tables. Genes are given as human symbols even where the study used another organism, and not in the table's order.

Genes (2287): OR8J1 LRRC15 HOXC6 SLC1A4 ZNF853 MTHFD2 RPS15A NUDT14 AEN CFL1 APPL1 TAPBPL UVRAG ZNF516 CYB5A EGFL7 FBXW7 DCTN3 GPANK1 SURF4 ZMIZ1 PVR SYT15 THY1 CHRNA1 LY6H FIS1 TRIM17 ENPP1 MAPK12 BNC2 BTNL3 AMER1 TRAF2 SLC30A7 ABCG2 GPR20 SDHA DDI2 GDF2 RNF13 PKMYT1 TENT5C TMED3 NAPEPLD SMDT1 QTRT2 CFD TSPAN32 KRT14 APMAP PIGT CA7 CEP72 AKR1B10 PDLIM4 ANKRD12 PIGG TENT4B RAB11FIP5 ZNF565 CCSAP PLIN2 CCNL2 ACER1 PRELID2 ZC3HAV1 MSX2 CTDP1 CRCT1 RILPL2 CUX1 FBXO39 FUT2 OLFML3 NID2 SLCO1B3 SCARF2 SP5 IGFBP5 ARPC1B CHAT BAG3 AP5B1 ZC3H12A TBC1D4 ADAMTSL4 NARF EIF4A1 GRK2 PDGFRA CDC42 BCL2L14 MAP2K6 TNIK BMERB1 OSBPL2 WASF2 PAX8 HNRNPUL2 AWAT1 KLHL26 EGF MARVELD3 FTHL17 UFSP2 EED CGNL1 DUSP16 AKAP14 BCL6 TUBGCP3 MDH2 ALKBH7 RDX L1CAM STC2 DIP2A STAT5B NREP NPY5R C6orf141 AMOT FAM9B RAI2 ARHGAP4 CLDN1 NECAP2 GPR174 LGALS8 GGCX KRTAP1-5 PMVK RASA2 TMEM238 CCDC146 ANKS1A ACTR1A ZBTB47 CSF2RA UBE2D4 EXOC5 PANK4 PRCD RNF41 AP2B1 RAB3GAP2 RSBN1L AGT CRYGS CRTC2 OR5V1 PCMTD2 EIF3L CELSR3 PDHA1 PCMTD1 SMAD1 OSGIN1 TRAK2 SPRY1 ESD ROBO2 SPAG17 SRSF9 RGS16 MIEF2 COL8A1 RAC2 TMED8 RAB14 CPNE9 RAB43 PCDH20 TP53AIP1 PPP3CA TRABD2A BATF3 STEAP3 RUNX3 CARTPT PPFIA2 ZKSCAN7 OSTM1 CXCR4 RDH11 MBOAT4 CDKN2A IRF2BPL DBN1 THEMIS2 COX6A2 IKZF5 PI4K2A SYNPO NDUFA2 HLF AUP1 CCDC182 NHS HMBS MCAT NUMB RAB32 KRTAP5-8 SRRM1 ZIM2 TUBA8 GATC TMEM216 NANOS1 CCDC88C SAXO6 PP2D1 OCM2 SEMA3G PLXNA1 KCNH7 ANGPTL5 CIMIP2B CDC42EP3 RBAK MMAB FRAT2 INTS6 CREM AAMDC H2AX GCOM1 ZBTB4 FADS2 RPLP1 SAE1 IDH3G TMEM209 SRP68 AMOTL1 CEACAM1 HACL1 PPFIA3 LSM4 RAB3B LNX1 MMS22L CLDN6 S1PR2 KRTAP11-1 USE1 KRT32 FOXS1 ERCC5 ARHGAP27 EHD1 RGL4 SMIM7 UBXN6 CKLF MCF2L USP5 ISY1 TIGAR ST8SIA3 PER2 COTL1 CEACAM5 FEN1 HTR4 PBDC1 HMGCS1 TES IKBIP CEP55 ANXA2 KDM6B RALBP1 PRRC2B KRTAP4-1 SAMD14 OPA1 CSRNP2 SEZ6L2 LYRM4 INAVA ATMIN SOCS7 RCAN2 SNX12 HS3ST3B1 SAYSD1 NECAB2 TTC39C RCOR3 S100A6 ACAA2 ELK4 SLPI CPN2 BRI3BP CD38 BICRAL SMAP1 PLPP6 PRND CDK13 VMA12 EFNA1 ST6GALNAC3 TAOK3 PNKD SAMD10 QPCTL SKP2 DGAT2 NDRG2 ZDHHC3 CDKN2B SASH3 ZBTB14 PGGT1B PI4KB LHX1 MAB21L2 SIK3 CCDC40 JUN ST3GAL2 SCGB1D1 SNX29 RERG DENND6B FAM81A DMD MIER3 CAMK2D SLC29A1 FOXQ1 PKP2 MKI67 TMEM168 PBX4 RBMS2 FBXO22 COMMD4 IL22RA1 ATG3 ACOT9 SAMD9 ASRGL1 RBM17 ZC3H7A CSTL1 ASB2 DMAP1 TLK2 CHADL ZNF189 PXDN GNB4 MAPKBP1 GMFG TRIQK OPHN1 NICN1 CHRM3 XRCC5 CNTNAP4 SERPINB9 HGD HSD11B1 TMEM123 KIF4A NDST2 ADAM17 ALAD NKX6-3 MT-ND4 SMC4 KYAT3 METTL21A ALOX15B PXK BPHL SLC14A1 REEP6 ARHGAP35 NUB1 NUDCD2 NCOR1 STT3B LDHD KANK2 TP63 RPL41 CHST4 RUFY3 PTK7 RBM47 TRIM14 CD209 H2BC26 MAN1B1 TMPO CCNI NDUFV3 RNF128 MYH11 FANCD2 ZKSCAN3 KYNU PMEL SPP2 ACSM2A TNFSF4 DHX33 BMP2K RUBCNL FGFR2 CFI KMT2C CEP128 TRAPPC3 PPP6R2 LGALS9 HOXB7 PTGDS IRS1 KCNMA1 RPS27 MAN2B2 ZNF714 CCNO PINK1 ANKS4B ECE1 OSCP1 CIAO1 RAB39B PLCB1 IKZF4 TMEM160 DHX9 BCL2L10 SIPA1L3 APLN ADGRF3 UBA6 DNMT1 RPP40 RASEF SKAP1 TRIM44 ZNF385D TTC38 MELK ILRUN CD47 ZNF26 KCNMB2 NEBL ADAMTS10 ZNF395 WWP2 PIGU PDCL CDC50B CNTFR HDIP1 GPR132 RAB7B MMP3 FOXK1 PTMA MEDAG PDLIM5 ARFGEF2 RCC1L PTGFR TAF3 ZSWIM6 CWF19L2 ACAA1 TRIM27 MMP11 ATL3 UBQLN1 KRT19 FAM181B CD300LG SAP130 ATP6V0A4 NSD3 PSMB2 ST6GALNAC1 CNTNAP5 SLC43A2 BAMBI LCE3B ALG2 COMP CAT CENPC PEG3 STARD3 HSPA8 SPHK1 PTPN9 BASP1 OGA UTP14A SP140L PRKDC DENND3 IL17RD MPV17L PXMP4 DENND4C ZCCHC7 ALDH9A1 PPFIBP1 CMTM2 GHDC BDH1 CKB BHLHE41 PLAC9 TCF7L1 SNCB MOK PCOLCE2 CIRSR MESP1 RMND5A AFTPH FAM228A GAS1 PDXP FN1 PPP6R3 PCED1A CRABP1 MYOZ2 GAPVD1 CYP24A1 EFCAB14 GRPEL1 SEPTIN6 SLC36A4 RFC1 FTCDNL1 PDCD4 PCDH17 MYLIP LRRC39 OS9 ZC3H6 SEC14L1 ZNF350 NR1D1 ACVR2B RGS20 RTEL1 CHAC1 C11orf52 TMEM121B CLASRP NR1D2 LOXL2 PGS1 KLKB1 SMARCA5 SPATA13 KMT5C ATP5F1D THPO PSTPIP2 SLC2A8 KLF12 CYB5B BAD GAS2 REEP5 POGK HSPA1L SLC38A10 RHPN1 ZNF704 SUSD1 TUSC1 VPS37B H2BC5 MAGEB2 ELOVL5 PCED1B CAPN2 NOVA1 ZNF577 UBE2S ERCC6L2 LDHB IMP3 GPR180 ADGRA2 RASGEF1A RMND5B LDAF1 HARS1 LARP4 ADAM10 MRPL41 DCN PIK3R1 TSPYL1 PHF8 SRGAP3 SP1 MTMR11 DDX24 CCDC174 KCNH6 KCTD19 DDR1 THBS4 CPSF7 PLEKHF1 FCRL2 HSD17B14 CRIP1 RPL19 XPO6 IQCN TICRR AIP ZNF629 HMCN1 RAD9A NIBAN1 YBEY CCDC85C CACUL1 UBXN10 DLG5 FAXDC2 LHX6 PCGF5 RIOK3 YEATS2 USP45 PPP1R13L RTN3 USP31 EIF2D THRSP BEND3 RPL15 NPEPPS DSC2 KCTD15 ZC3H13 STMN2 AHCYL2 HTR1D DNPH1 AKR1E2 RPL9 TSTD3P ZNF777 GPR15 RPS28 RAN ZNF148 NUCKS1 SPINDOC C1QL3 VGLL3 CTSG NUDCD3 PHKG1 GPD1L KCNJ8 KANSL3 CAV1 CHMP4C TRMT13 TRPV2 ZNF346 C1QTNF2 UBFD1 TNFRSF10B EGLN1 IER5L KIT USP49 AGPS ATP1B1 RPS26 LMNB1 TXNDC11 PRSS23 SLC35G5 TTC28 ADCY7 YIPF7 CUL5 OSBP ZNF703 HDAC9 PSMD9 HNRNPL PEX11G ADD2 E2F7 PYROXD1 SERINC3 MCM7 DVL3 TMEM240 NOS1 TRNP1 SFT2D2 PIGS PAPOLA BCL2L11 C6orf89 TNFRSF10C OPN3 NUAK2 CYP2J2 LRTOMT GGA3 LIN7A MTMR8 ANKRD13A PRRX2 CNTN3 RNF113B LMAN2 RRP7A CCDC178 BST2 PHF2 MORC2 ACP6 PPFIA4 UBIAD1 TMOD3 GTSF1L KCNV2 ZDHHC5 PLPP3 SLC38A3 SUN1 TGDS RECQL4 REV1 SLC25A23 ZNF655 GDNF IGFBP6 HPS1 ZNF30 RNF182 CMTM1 DNMT3A TYR TENT5A HP SAPCD1 TMPRSS13 E2F3 LAT2 AZI2 CCDC179 TAS2R1 CCND2 LRSAM1 NPC1L1 CHMP2B CTRL BRME1 CMTM8 LEF1 IL20RB ITPKC MAT1A ZCCHC17 MXD4 FCN3 NCKAP1 ZMYM2 PTP4A1 ERFE TMEM116 CHRNA5 KRTDAP EPHA1 PCSK1 S100A10 SGCD MYBL1 RNF112 GABARAPL1 ALX1 FBXO32 YKT6 SLC25A37 TPT1 CAPN3 CSTA PPME1 CTTN BBC3 SCGB2B2 DZANK1 CDIP1 OSR2 JAG1 KPNA2 TUFT1 ZNF43 CHRM4 IFIT5 CERT1 PDE5A GSDMA CLC FITM2 DCAKD CARHSP1 TULP2 VAT1 ASPSCR1 OGFOD1 MAFA FUBP3 LRFN2 AKR1A1 LRATD1 PEX12 VRK2 VPS45 CYP4F8 KIF1C GLDC SH2D1A CPLX3 ANG SMPD2 NIP7 SNX19 NDUFB7 FAM111A FZD2 OVOL2 LAPTM4B SLC27A6 UNC5A JMJD1C VPS35L DKK2 PDE12 CCL2 PSME3 PDE9A NDC80 NENF RAP1GDS1 YWHAZ SYTL1 DPP6 PPP2R5C RPS14 EEIG2 ECE2 GRB10 CHST14 NAPRT RPLP2 VWCE FUNDC2 RNF135 SLC4A8 GPRC5D DRD5 ZNF20 ANK3 MICAL2 PIANP SEH1L LTBP4 BOD1L1 PTCD1 PSMB9 PGK1 HSD17B7 MT-ND1 RASGRP2 PRKAA2 IL37 CDCA8 GPSM1 HPSE2 CPNE4 CENPN PLEKHA6 SH3D19 BTF3 OR1N2 TTL USP48 CCDC86 FAF2 CAPN13 PGM1 SYT8 ALDH1A1 NEK8 NABP2 KRT77 NRN1L MAPDA PDXK ENOSF1 AGBL5 FAM133B OR51E2 PRSS12 TFAP2B MRPS18B KLF2 RPL13 ZC3H12D AACS HCLS1 MELTF PTGS1 ZKSCAN1 IDNK DMC1 DBP TINF2 WNT5A PFN2 NHLRC3 APBB1 PLAT GCC1 KLHL24 MPC2 LRRC36 CTPS1 TNXB SDF4 HSPBP1 MAU2 AKIRIN2 RNF38 POLQ ROBO3 RMI2 RIN2 CACNG3 ZNF415 PGAP3 NDUFB10 ANKRD18A RBM27 ASCL2 TMEM61 TRERF1 YTHDC1 RPL3L PPM1K SLC12A2 MRGPRF ZNF519 ARCN1 YWHAE KIF2C IMP4 EDF1 PDE4A TNFRSF12A IGF2 S100P SACS FAM174C APOC1 MFSD11 SEC14L4 MTUS1 WAPL GUCD1 BCL2L13 CRYL1 SLC22A31 SOX2 SGCA GON4L MPV17 PHF20L1 IRX3 ZC2HC1A KEL GMEB1 MST1R HIF1A HTR2B ERC1 CYRIB H2AZ1 LPGAT1 MBOAT2 ASIC1 MYH9 YWHAQ POU2AF1 NUP50 MCTP1 MACROD2 SLC31A2 PSG7 ANKH VCP TMEM106A TPM1 PLEKHG5 DNAH2 SRSF1 MAP7D3 CC2D2B NTAN1 ARHGEF10L CAST CC2D1B GAD1 CXCL1 NETO2 PRKCA GGNBP2 NECTIN2 FERMT1 ADAMTS18 HPSE REL FGL2 TMEM187 PSMC3 SMIM23 INO80B TRDN LAMB3 KDSR POLH PSORS1C1 TBX20 HPCAL1 AP4M1 TUBA4A PPHLN1 GLIS3 PGAP4 FGFR1 SLC25A15 HNRNPU LTBP1 RSPH1 RPL10 GCGR POGLUT2 MTOR PLG ZSCAN31 C12orf57 ENAH IKBKG CDH23 GSX2 BOK TMEM144 VAC14 METRN RCAN3 GDF7 MAGOH RAD54L PAPPA2 FOXG1 PHF12 STX5 ATAT1 ACAD8 NR4A1 GDF1 TCEAL2 BMF SMPD4 FOXJ2 DSTYK DMTF1 PRP4K BAIAP2 ATP6V1C2 PIGX UPP1 PITPNA PPARGC1A NAPSA FBXL20 MYH2 MUC6 SLITRK2 IGSF3 TMEM132A MTHFD1L KIAA1549L UBD GNA13 SERPINB11 KLHL35 COP1 TOR4A FAR1 PCP2 OSTC WDR83OS THAP3 TMEFF1 SHISA2 BRCC3 TMEM248 FAM47A KCNIP3 ARB2A ITGA10 CDK11B PIGC NUDT10 PGAP1 HBB PIMREG CHD8 FANCC ADAR KIAA1755 CACHD1 UTP25 TRIM56 ELL3 GOLGA1 TASOR S100PBP AZU1 DERL1 RSRC2 ZNF75D YIPF4 CDC50A WNT6 KLF11 EMC10 PAM ZNF48 CBLN3 AQP5 CD1A TMEM183A IK HS3ST4 CHN1 NELFA KDELR2 OBSCN CCDC186 BBOF1 ZBTB43 KCNAB3 SLC25A44 H2AZ2 RORA SYT6 APCDD1 KCTD20 SYNM VTA1 NEB FABP6 CISD2 ATP10A ANXA11 C1orf116 HES1 WNT5B CYBRD1 EID1 MIGA2 SIAH2 GJD3 CCDC107 PRKACB IGFBP4 GGA2 MR1 H2AP KMT2E KCNMB1 ABTB2 RACGAP1 OGDHL MARCHF10 BMP1 DRC4 MPP7 CDC42EP2 VASN STK4 IKZF3 CLEC10A C2orf15 CCN5 SNX21 MUCL1 TBX5 DONSON EMX2 MNX1 TULP4 NTPCR FAM3B ROR2 HS6ST2 YOD1 RUSC2 MRPL17 SCGB1D2 ATG16L1 CTNND1 NABP1 CRACR2A REPIN1 RELL2 CEP85L CR2 SH3KBP1 NTN5 CHMP2A TMEM198 METTL4 CEACAM6 SLC39A5 STX8 GAL3ST2 SIL1 DNAJA4 SYBU SULF1 PDGFRL STARD10 TTC39B KLK10 ZNF782 RAB20 KCNG4 GPR26 USP22 ZNF467 PDGFA MSMO1 PHYH LCK ADD1 MTHFR IFI44 SERPINA3 SMIM11 PRSS36 PCID2 CDK2 PDPK1 IRX5 TMEM127 MLLT10 CLDN10 CLDN11 TXLNA KRTAP5-9 OAZ3 PDPN SMC1A NACC2 EPS15 DPP4 OR51B4 PHB1 OSMR SLX4 SMG6 EIF5A ATP2A1 PNMA2 ADCY9 ORAI2 CLMN TBL1XR1 NIT2 YAP1 GTF2F1 DEDD MDK PRKCZ LRIG1 ADGRG2 MEGF10 ANTKMT UBE2V1 SMIM10L2A HTR2A CHST11 RNF208 DAZ2 GOLIM4 PFDN1 SLC35A2 BTBD9 ITIH5 KCNS3 FBLN1 VANGL1 KLF3 HHIP FBXL15 CAND2 TACC2 PON3 FIRRM NEUROD4 RPS6KA5 INKA1 STK40 NTMT1 PCDHGB1 AKAP13 RFT1 CANT1 TRIM2 DLGAP4 CCDC120 PLA2G3 CDC26 EPS8L3 PI4KA GK CLN5 CHST15 DNAJC5G TP53TG5 EDA2R ADAM19 RBM26 RLIM ZBTB17 PREX1 CABLES1 BMX GPHA2 DCAF5 GP6 ZC3HAV1L IL27 PTGER1 AIF1L GNAI1 ARV1 ANK1 ENDOG CCL27 NPRL3 SRPK2 TAS2R3 TM4SF1 ZSWIM3 PKD1L2 KCTD16 FAU DAAM1 COX7A1 LRRC75A ACAD9 DNAJB12 COL6A3 DMRTA1 HAVCR2 GDF15 VTN SYTL2 HNRNPK TMC8 STMN1 ZNF18 POLD2 IDH3A BCL2L12 KIF5A TFCP2L1 PACS2 CCDC181 OR7C2 ROPN1 AK8 CDHR5 EMP2 PAF1 ZNF770 PIP BECN1 MT-ND2 COQ6 GRB14 FYCO1 FANCG VPREB3 ARHGEF26 LRRC18 BLM GGH C5orf58 HNRNPDL SPPL3 PID1 OTX1 KAT6B RAB31 NR2F2 COL23A1 DCAF4 TRAPPC9 LIX1 SHB MYO15A IRAK2 MBNL1 SLC9A1 TMEM25 RFX2 NLGN2 SPTBN5 FAM107A EPHA4 CLSTN2 ACOX2 SLITRK1 MFRP DHRS1 RNF26 WWOX DENND1B ZNF718 PKM TCAF1 THEM4 PTP4A3 NUDT3 BRSK1 AP1G1 TTYH1 GLG1 RHOQ KIAA1217 RHNO1 MC1R SRRM3 ECI1 ARHGEF38 PHAX COLEC11 ELOC ROBO4 RASSF7 TNS4 LRWD1 ATF2 PER3 HMGB4 PPP1R8 UST DICER1 MED1 OFD1 PIP5K1A OLFML2B SLC35H1 NDFIP1 SNF8 ARID3A TNFRSF18 PITPNC1 SERPINI2 KRTCAP3 C6orf132 KIZ YBX3 SNX7 EMILIN3 ZWINT UBA3 MDH1B PCLAF SMPDL3A PXYLP1 USP30 PEX14 AFAP1L1 SCAF11 GLUD1 NAP1L5 KCNK3 PDIK1L KHDRBS1 KLHDC1 IRF9 NOA1 DAPK1 P4HA3 MFSD12 C3orf18 LAMB1 TJAP1 PPM1A PNMA3 NBN ATP13A3 HSPA13 SNX5 HYKK MVK KRTAP3-1 KLHL18 H4C15 MED9 CHCHD3 UMPS MARCHF1 ZNF143 ADAM12 IL16 TREX1 GSTO1 SLC44A1 BNIP3 IRAG2 PLEK2 KMT2A LENG9 ZNF778 GABPB1 UBE2T TINAGL1 BSPRY AZIN2 OGFOD3 EEF2K SEC31B MTG1 ULBP3 SLU7 PAG1 EBNA1BP2 TCTN2 TOMM20L CDC7 TIMELESS TTLL7 PGAP2 CNPY3 ZNF800 TRIM71 FOXC1 GPR146 AKAP17A IGFBP2 NBEAL1 RSF1 ODAD2 LILRB5 ARFRP1 RSPH9 DCAF12L1 TRUB2 KCNE1 ZC3H11A CD109 RTF1 STX11 CAPZA1 PEBP1 GRIK4 VAMP8 ALG10B ACOT2 GGT1 DCAF7 CRHBP GEMIN4 RPUSD4 DPP8 KCNN4 IL20RA MYOCD CLK3 LRMDA IGDCC4 KIAA1958 GPRIN3 UBXN8 DYRK4 HEY1 ABL2 LGALS3 WIF1 STARD8 RABAC1 SPMAP2 TOB1 SLC43A3 PHF6 CNOT4 C1orf159 SNRPB KIF2A SKIL PUM2 CGA CCND3 TACSTD2 PUF60 ALDH3A2 FAM13A GPR4 DR1 ELK3 REEP2 MYH6 TIMM8A ELOVL3 ADAM29 AOC1 SH3BP1 PLIN3 NONO BIRC3 SSPN RBM7 CEP78 ABCA3 SWAP70 LZTS1 FGF6 CCDC149 RNF213 SERTAD2 SLC25A14 RALYL PICALM CCDC50 PRICKLE3 SLC20A1 ARL1 WDR89 NT5DC3 HECW1 SLCO4A1 PEA15 RNFT2 GALNT16 KCNE4 CPLX1 NUDT7 KIF3C LATS1 SSMEM1 HPGDS EXOSC6 MSI2 NAV3 TTC32 HMCES GCM1 ATP9B KBTBD2 TMBIM6 ATOH7 ZRANB1 FAM78A PTPN14 HOXA7 TRIM4 ALG8 ARFGEF3 TMEM254 EEF1A2 CFH CCR2 PVRIG WNT4 CRLF1 RBM38 ADAM22 PCNT EHMT1 SENP5 MYF6 COPE MECP2 MPIG6B ZNF671 STK17A SPATA32 ZNF160 JPH2 IGFBP7 NRG1 TREML2 TP53I3 AK9 MBNL3 EPB41L3 ZNF572 KAZALD1 TNNI2 ATP7A ISG20 CYP11B1 SLX9 PSMD5 TAFA5 SUPT4H1 TCEA3 ABHD5 DNHD1 GEMIN5 MFHAS1 TPM4 MARCHF2 ERGIC2 VSIG1 TSPAN8 MIIP SLC16A6 COLQ FAM131A PSME3IP1 IGH CPNE3 MACF1 BBS10 ZG16B H2BC21 MICAL3 MTMR1 HPN NDUFC2 PTGIS MID1IP1 DLX2 C10orf143 SIPA1L1 COPA SORBS2 EPHX2 FGD4 MS4A15 DDAH2 HSD11B2 MKNK2 MCM2 TMEM115 BMS1 RRAGD BUB3 STK38L PROCR CLN8 RHO ZIK1 PCBP3 ITGB8 TMEM86A MINDY1 DTX3 TLE5 B3GALT4 HP1BP3 GBP2 CCDC97 SEMA3B DOK4 AATF TNKS RBM43 TYMS MRPL35 PCP4 DFFB MX2 CDC14B TMEM237 PKD1 EEF1D LUM NCAPH CTDSPL GDPD5 RBSN AHDC1 PIP4P2 C21orf91 LMTK1 DNAAF10 MGAM SIRT1 KIR2DL4 FAM162B GABPB2 TK1 CYP3A5 LMNB2 STK35 GREM1 TMEM14A LRRC47 PKD1L3 KLHDC9 MAPRE1 GART LFNG TYW5 YTHDF3 IL17D KIF17 C11orf86 TRAPPC2 ESPNL TANGO6 KCNK5 HSPB2 ZC3H10 CD1E PELI3 PNPT1 HMGB3 NHLRC2 YPEL4 PCDHGA8 ZNF124 ZNF658 CD3G PPP2R2D PRDX2 POLDIP2 PTPRJ PCYT1A ATP5ME ADGRE5 FADS1 PLD1 SORD SF3A3 SAMD5 XPOT ADGRG1 CBLB TUB CCDC62 QRICH1 PILRA DOCK7 AGAP1 CD6 PPP6C THAP4 TXLNG CRY2 NHSL3 ASB1 FOXN3 TIGD6 SVIL BCL11A CYP27B1 FDXACB1 KDM5A NHLRC4 OTUD1 C4BPB PTP4A2 EIF3J LPCAT1 ZNHIT1 NAB1 TMEM229A FOXD2 SCARA5 SURF2 WAS GAREM1 MRPS27 ST3GAL3 CTSF TBC1D25 PLPPR2 USP35 HDHD3 ALDH4A1 PTGER3 PMP2 MATCAP1 OLFM1 TMEM158 TAC4 ANP32D EZH2 SETDB1 KREMEN1 LONRF2 CBLL2 CD163L1 ILF3 SPRR3 PDLIM3 FAM114A1 SSUH2 GALNT11 SELENOW SAMD4A ZNF224 MYLK RNF217 TMEM217 FANCI GSTT1 ADAD1 NCOA2 GEN1 DLG3 HINT2 ERN1 HSPH1 CDYL2 PCNX2 AR KAT6A DEFB1 BEST2 RORC GPSM2 TEDC2 SNX10 LOC728743 RNF126 ZBTB16 C2 NBR1 RIBC1 HSD3B1 XRN2 PRKAR1A DPP3 SNRNP40 ENTPD7 CKS2 WDR90 ZNF607 RNF19A DRAXIN CBX7 NMNAT3 ALCAM ZCCHC18 CDX4 CD8B GPNMB CYP2E1 TBX18 PCIF1 HIP1 MAGEC1 FNBP1 TRIM10 TUT7 HEBP2 NKAIN2 CAPS GDE1 GCH1 MMP15 SPNS1 RPL7L1 RGMA ACKR4 ARHGAP33 MRPS10 FZD5 ASMTL ZNHIT2 ANKFY1 IFI6 BCAS1 LARP6 IFT27 CHI3L1 PDK3 FAM117A ESYT1 EMB CAMK2G PYCR1 PCYOX1 PCCB ZNF518A FLYWCH2 LPA SHC3 AFF1 NFIC DDX21 PCBP2 SFXN1 TRAPPC12 RECK PDE8B CCDC47 KRTAP1-3 HS1BP3 COL5A3 TGOLN2 KRT85 UBE2C THBS1 PAIP2B CA5B INTS11 ZNF821 AGPAT3 TMEM11 CHST8 NTRK1 INO80D ABLIM2 RABGAP1L ZNF80 RAB1A FCRLA TSPAN5 SAV1 C2orf68 EBP PRR30 MASP2 PIP4K2B TNIP2 DST ZNF304 STK39 BIN1 LDLR PROM2 WHAMM USP8 UQCC3 KCTD18 SGTA SPTB A2ML1 SFXN2 GSTA3 UBE2I SCGB1A1 CA12 NCBP2 FTH1 BMAL2 ARHGEF37 GSTP1 ST13 MRPL55 VPS13A CNOT2 CDH6 VGLL2 ARMCX1 TRIP4 TCF3 ITGAE STXBP6 INCENP ALKBH8 PPIH ABHD6 RPL21 PPP2R5A VEGFA GPR107 ZNF484 LZTFL1 LGALSL PSMC5 VSTM2A S1PR4 COL4A2 CACNG7 CHDH NEK3 DDIT3 ECT2 SMIM24 LIF BCKDHB CCDC134 ZNF613 KRTAP9-9 MATN2 TEAD1 GARIN5A RAB6B ZSCAN26 CHRNB2 STARD6 BLTP3A CBX8 TMSB15A BCLAF1 PSD3 NFIA EIF4E PDS5B SNORC SLITRK4 SLC48A1 COA7 NFIL3 SP3 DHRS9 NFIB TC2N OCLN MTURN CIART TTC8 ADARB2 TMEM268 ZNF326 RPL13A KDM3B JMJD7 KRTAP1-1 ATOH8 LEFTY2 RWDD2A SNTB2 ZBTB8A MAB21L3 RTN4 GOT1 EPN1 NSG2 WASHC1 ADGRE2 BORCS5 NTM RNF6 MED13 MLKL ATP6V0E1 C1orf21 GSN ETS2 RCOR2 S100A4 LEMD1 RDH8 STAC2 SINHCAF EVL RPN1 MKRN1 CLEC3B C20orf173 ZNF438 FSCN2 KRTAP4-5 TMEM59L RNF40 EZR CNOT6 PADI4 XBP1 AQR TNNI3 HDAC5 DNAJC5 DHCR24 ACAD10 RNASEH1 COPZ1 TOX4 CIRBP F5 CLDN14 PDE2A PTPN23 ZNF416 SULF2 NUDT4 PYGB GNAO1 CDC20 PEX7 UQCRC1 SHCBP1 P2RX2 CKAP5 KLHL27 KLHL36 UBE3A CBLL1 ARHGEF6 DHFR MECOM PPM1D TAPBP HMMR TCF25 ADPRHL1 MT1A WDR4 COPS8 NR3C1 ESPL1 PRIM1 KRTAP4-11 KRT31 TIGD5 KLHL20 PRKG1 USP47 MYEOV ZNF664 RCOR1 PPCS CLUH ZNF394 PKLR CBX1 ITGA2 ACSL4 RGS12 XPNPEP3 ST6GAL1 KLK15 CHRNA6 CEP97 NIPA2 ELFN2 CHCHD6 PPTC7 GFOD2 SLC16A3 BAG5 RARG MPND ZXDA RASIP1 ALDH5A1 ADAMTS4 ATG9B GRIN3A SEPTIN12 WDR70 RNASET2 GRAPL LAT UGT8 FBLIM1 PTEN GRPEL2 PTX3 MICB CBR3
Column: srep42899-s2.xls-2698_different_mRNAs-Table_S2_Differentially_expressed_mRNA
Caption: Supplementary Dataset 2

Genes (2155): TCEAL2 VPS45 CA12 THBS4 AP1G1 TRUB2 DHFR CD209 NBEAL1 AP2B1 SPTBN5 SCARF2 TINAGL1 REPIN1 TCF3 DVL3 LRRC75A NECAB2 ASCL2 MGAM LRRC18 IDH3A MEDAG STARD6 TULP4 PDPK1 PTGDS KMT2A PCDHGB1 AR RARG KCNAB3 DBP PID1 ZNF714 USP48 EPB41L3 TMEM240 NPRL3 CCL27 NIP7 RRP7A FUT2 EXOSC6 PHF6 MYH11 MPC2 ZDHHC5 IL17D DENND4C SSPN RSRC2 TNFSF4 NCOR1 AOC1 TMEM237 YWHAZ PCDH17 LIX1 ZSWIM6 SEH1L TMEM268 PTGER1 DMC1 TMEM132A ATP5F1D GDF1 LAT CTDP1 RPL41 AHCYL2 TNKS PIP4K2B PDGFRL BDH1 BRSK1 THRSP FOXG1 NSG2 PPP2R5A PTPN14 NEK8 NUDT10 DNAJC5G ZNF350 ZMYM2 CAPN2 IKZF3 OGA GGA2 MBOAT4 KCTD16 ZNF385D RGS20 MAGEB2 MFHAS1 LIF CTRL CRIP1 ZNF75D CHCHD3 SLC2A8 CCDC62 PHAX ABCA3 ZC3H13 VPS37B MED9 ATP2A1 ARHGAP27 PSME3IP1 ZCCHC17 BCL2L13 LARP6 ZNF43 PLAC9 KLF2 DONSON LRRC15 PIGX RCAN3 ADD2 SNRNP40 MINDY1 ALDH3A2 PRKACB MARVELD3 CCDC88C LDAF1 PAG1 DMRTA1 GJD3 ZNF148 SH3KBP1 CRY2 SPRR3 ADAMTS18 SNCB DNAJC5 PRIM1 CFD CDK2 CAPS BAG5 MCM7 ZKSCAN3 PIANP COL4A2 WNT5B ADAM12 ALOX15B TMOD3 ZNF853 SLC20A1 LFNG KLHL24 DCAF4 TMEM229A FTCDNL1 MAPK12 CENPC HSD11B1 SDF4 HOXC6 SORBS2 SFXN1 ITGB8 KLKB1 DNAAF10 OR8J1 TJAP1 DHX33 OCLN CRYGS PDGFA RASEF CIAO1 TENT4B UPP1 RDH11 KDM6B FCRL2 ERC1 KCTD19 PEA15 PPM1D NPEPPS RCC1L CHAT SCAF11 SASH3 ZNF18 NHSL3 PER2 RMI2 CHRM4 PSME3 CABLES1 IK EDF1 APLN TENT5A IKBKG ANKRD13A S1PR2 CHST8 RDH8 TRIM71 FADS2 VTA1 ATP6V0A4 GRPEL1 CAMK2D TRPV2 KRTAP4-5 NONO ZNF778 CYB5B SERPINB11 RDX CBLL1 SOX2 NOS1 C5orf58 EPHX2 IGFBP6 CYP11B1 REEP6 CNTFR MFSD11 NARF HOXA7 HNRNPU TACSTD2 NOVA1 CLK3 MATN2 SLX9 TMEM209 SNX12 GEMIN5 TTL THBS1 LDHD TOX4 TPM1 GOT1 KCNK5 SNX7 IRS1 KRTAP5-9 DLG5 SPATA13 IL20RB C6orf89 HDIP1 PBDC1 KCNG4 RHO TP63 MT-ND1 KCNH6 EVL NOA1 PTPN9 RAB39B CEP128 DENND6B GAD1 PKD1 TP53I3 EMILIN3 KLHL18 CDC50B ULBP3 KCNK3 PAPPA2 RGS12 CCDC85C DYRK4 CGNL1 SAE1 PEX11G ZNF124 FGL2 MCAT AACS ARPC1B RTEL1 DCTN3 LDLR CXCR4 IL20RA EPHA1 RNF182 PTMA GABPB2 C2orf15 ISG20 AMOT PTPN23 ARFGEF3 LAMB1 ZSWIM3 OSBPL2 STX11 TES IGSF3 AGT DR1 KAT6B RTN3 PILRA NUMB NDUFA2 TXLNA DNAH2 UBE2T FANCG BRME1 IRX3 SCGB1D1 EEF1A2 KLF11 MT1A CCDC181 PLD1 ST3GAL2 RAI2 ELK3 SLC16A6 LSM4 PP2D1 ADARB2 E2F7 CHN1 VPS13A JPH2 TCTN2 CARTPT HBB VRK2 TUFT1 RERG CKAP5 EPHA4 PPTC7 ZC3H10 IGF2 KCTD20 ARFGEF2 KLHDC1 DNMT3A FAR1 PCP2 RALBP1 AIF1L EHMT1 PROM2 SLC27A6 ZNF607 CIMIP2B PXK LTBP1 MKI67 SRSF9 NPC1L1 SMIM10L2A EGLN1 VAT1 VTN KEL TRAPPC3 KRTAP5-8 HDAC9 LHX1 ZNF467 RPS15A DDX21 EIF5A CCN5 PRELID2 DENND1B PRKAR1A PEG3 MTHFD2 ZNF777 KRT19 ZG16B UTP25 KRTAP11-1 WDR90 ZSCAN31 RNF38 CBX7 RPP40 NHS GCC1 SPP2 CBR3 ZC3HAV1L MAFA AKAP17A CMTM8 TNNI2 PGAP3 EPN1 PDXP MYOZ2 LPCAT1 FANCD2 TUBA4A RAD54L HS3ST4 COA7 OGFOD3 SP1 TRMT13 SNX5 AKAP14 ZXDA HMGB4 PCDHGA8 CDH6 MAGEC1 ADGRF3 TRNP1 ODAD2 AKR1E2 CRCT1 PCSK1 SLC9A1 KRTAP1-1 SLX4 SNRPB TEAD1 SYNM GP6 PEX12 NCAPH ASRGL1 CPNE3 RIBC1 MICB CLDN10 CCR2 FCN3 PANK4 FBXL20 ROR2 SNX19 ADAR GPSM2 BECN1 IDNK PNMA2 IRAK2 NDUFB10 CD163L1 NETO2 IFI44 ATMIN CLSTN2 SMAD1 AFAP1L1 CBX1 KRTAP3-1 FAM131A KLHL26 BOK TMEM127 TRIM44 PIGU FANCC PAX8 NID2 RILPL2 SERPINI2 ARHGEF38 PVRIG SORD ISY1 PDE8B PLPPR2 DAPK1 OAZ3 L1CAM TYR GPANK1 GOLGA1 SRRM1 PSMB9 EPS15 PFDN1 GPR107 APMAP RAD9A PHF2 SRPK2 PGGT1B AHDC1 RSBN1L ALDH1A1 B3GALT4 CDIP1 FGFR2 PLPP3 CEP78 STK17A RUFY3 ADAM17 RAB3B RGMA RBM38 DICER1 PDE2A C21orf91 FOXK1 NTM ZC2HC1A ADAM19 DPP3 ZNF416 CAPN3 SLC35G5 ANG FZD2 TCAF1 WDR83OS NEK3 SEC14L4 FAM228A BSPRY FOXN3 RLIM PTP4A1 CCNI ABL2 ITPKC FAM78A USP30 PIGS PNKD NUCKS1 GDNF PNPT1 BMS1 FAM9B NDUFV3 LZTFL1 MIGA2 PTK7 PACS2 ACP6 ZCCHC7 TTC39B SPPL3 TMEM216 NACC2 PI4K2A NABP2 RBM17 SAPCD1 ADGRE5 ARHGEF10L BIN1 WWP2 NANOS1 CFL1 LRRC39 ALDH4A1 GNB4 SLC30A7 CHST11 KCNMB2 GPR15 ZNF518A MRPL35 PPP2R5C DDIT3 LYRM4 ZNF394 RNASET2 HES1 MMP15 MUCL1 CYP3A5 CSTA CNTNAP5 NTRK1 PLAT CARHSP1 CSTL1 LAPTM4B CPNE9 CDC42EP3 LEMD1 SLC35A2 KRTAP4-1 ADAMTS10 TPT1 S100A4 ATP1B1 RCAN2 CNPY3 SP140L KMT2C MYH9 SULF1 ZNF671 GRIN3A ZBTB4 NEBL SCGB1D2 CDC50A ARHGAP33 SPRY1 THY1 BAD LTBP4 MRPL55 LEFTY2 JMJD7 KDELR2 TIGD6 TBX5 USP8 SMPD4 PRCD COPE UBXN6 KLHL35 RABAC1 ARL1 YBX3 SLC12A2 HDHD3 CGA KYAT3 PNMA3 ATP9B DNAJA4 KRT85 KCNN4 EHD1 TMEM248 AK9 C12orf57 RAP1GDS1 FAU AEN CDC20 ZNF664 KCNIP3 HGD CFI IKZF5 FAXDC2 PLIN3 NKX6-3 VPREB3 HPS1 CYP2E1 TMEM187 CHST14 ACOX2 PMVK UBD ENDOG ZNF326 ESYT1 HSPB2 RPLP2 MC1R ZNF655 GSX2 TMEM116 SH3BP1 SYT15 KIZ GGH ALAD BAIAP2 SULF2 CKLF VGLL2 COX6A2 HPSE GAS1 SLC31A2 CDC26 VCP OTUD1 RNASEH1 GNAO1 GNA13 VPS35L OSCP1 RBM47 TTC32 RPS28 SWAP70 UGT8 MSX2 SNX10 ZIK1 MFRP KIAA1549L HPN ELOC GPNMB PITPNC1 DOK4 HPCAL1 SINHCAF FYCO1 TBC1D4 YTHDF3 ATP13A3 PSMC5 BAMBI DRAXIN DDX24 BCL11A SLC14A1 GLIS3 NAB1 CHDH PCBP3 PGS1 CAV1 CD109 HOXB7 SEMA3G CMTM1 KRTAP1-5 LCE3B PDE9A PPFIBP1 WASF2 KCNH7 TSPAN5 ALCAM LMNB2 SAMD10 EZR SLC38A3 NECTIN2 BMP2K ZBTB16 REEP2 CEP85L PDE5A BIRC3 FANCI PPP3CA CRTC2 KIF2C KANK2 ZNF346 PTGS1 TFCP2L1 C1orf116 VEGFA PSMD9 RASIP1 PEX14 JAG1 RPL7L1 FBXL15 VANGL1 ZNF304 CACHD1 RACGAP1 NIBAN1 CCNO C1orf21 GPHA2 C6orf132 ZNF415 SH3D19 H2AP MICAL3 KRTDAP CLDN14 ZNF48 CC2D2B MECP2 PKMYT1 SIAH2 GTSF1L PLG THAP4 TRDN ILF3 CHRNA5 PCNT DLG3 MFSD12 IER5L PBX4 FAM117A TAC4 CD47 UBE2C GRIK4 ACTR1A MPV17L FAM133B ZC3H12A TBC1D25 DERL1 BCAS1 SLC38A10 CLDN6 PKLR GABARAPL1 HPGDS ARHGAP4 CKB CCDC107 SYT8 ANK3 PDHA1 C11orf52 KRT32 YKT6 REL CNTNAP4 DMAP1 TRAF2 HS3ST3B1 RAB3GAP2 TMEM160 PYGB STAC2 KIF3C SHC3 RNF128 GPRIN3 SIPA1L1 HEBP2 IL22RA1 SAMD14 STK38L RTN4 SLC39A5 MYBL1 PCCB DZANK1 RFT1 UBA3 LCK TSPYL1 ERN1 STK40 MYF6 SRSF1 AMOTL1 ADAMTS4 DSC2 TUBGCP3 CCNL2 MIER3 ACAD8 PDE4A GSTA3 UBFD1 OS9 TBL1XR1 RASSF7 RNF6 TSTD3P EGF OFD1 PLEKHA6 MARCHF2 PLXNA1 CYBRD1 UBE2I CYP27B1 COL6A3 TAF3 KCNV2 ZDHHC3 KRTAP9-9 FBLIM1 EBNA1BP2 NIPA2 TOMM20L DLX2 IDH3G COL8A1 BCL2L11 SRGAP3 FBXO22 DAZ2 KIF17 ATF2 SACS BNIP3 POU2AF1 CPN2 BTNL3 RCOR1 TIGAR CLDN11 NHLRC3 STK35 ECI1 AAMDC S1PR4 GDF7 ST6GALNAC1 BICRAL TENT5C IMP4 PROCR EGFL7 CUX1 PLEKHG5 KAZALD1 ZNF629 IFI6 RTF1 APCDD1 CHMP4C SNF8 RNF41 GALNT16 AQP5 PER3 MAPDA TRAPPC2 LILRB5 ALDH9A1 RWDD2A TANGO6 CYB5A OPA1 QPCTL SGCA IKBIP NTN5 SIK3 ZC3H7A LGALS9 CC2D1B CTNND1 RNF40 TGDS TTC28 CHD8 TNFRSF10B GRK2 RAB14 TRIM56 A2ML1 PEBP1 GPR4 COP1 GFOD2 HIP1 TYW5 SSMEM1 CWF19L2 NBR1 TLE5 KDSR FGF6 NR4A1 KLF12 TNFRSF10C IL27 FBLN1 GAL3ST2 NRG1 TBX20 CENPN PCP4 KHDRBS1 LIN7A TULP2 NFIC BEST2 ZNF395 P4HA3 HAVCR2 CAPZA1 S100P HSD11B2 RAB20 CLC MACF1 SPINDOC MID1IP1 BMERB1 STMN1 GPD1L ALKBH8 TCF25 SLC22A31 SPATA32 NUP50 MTURN XBP1 RAC2 BRI3BP POLDIP2 PPP1R13L NREP PDCL PHKG1 SPAG17 KIF1C FBXO39 MYLIP EIF3J TBX18 C6orf141 ATAT1 GSN MATCAP1 OR51E2 PKD1L3 GABPB1 FAM111A KLF3 MOK ROPN1 THEM4 TGOLN2 UBIAD1 RNF113B GCM1 CR2 VGLL3 PREX1 BBOF1 PPCS PIP PHF20L1 GALNT11 NAV3 PPARGC1A KCNE4 ITGA10 CANT1 SHCBP1 CLEC3B ROBO2 PKM BMF CD38 MRPL17 OTX1 PCED1B TAS2R3 TCF7L1 YEATS2 JUN CLEC10A YBEY BOD1L1 SURF4 OR1N2 RGL4 MED13 RPUSD4 BBS10 AP5B1 CDKN2A PAIP2B MR1 NAPSA RCOR2 YIPF4 UNC5A ABHD6 LRATD1 GATC IL17RD ADAD1 EMB DMTF1 PICALM MAP7D3 CBLN3 YOD1 SLC4A8 HNRNPDL HMMR ARHGEF37 KLHL27 CYRIB RPS6KA5 VAMP8 OLFML3 TEDC2 MST1R ATL3 TMEM198 SYTL2 CCDC182 CMTM2 PCGF5 GRPEL2 CKS2 MRGPRF TMEFF1 PTCD1 IL37 WDR89 ARMCX1 S100A10 TACC2 RUSC2 MTMR11 GGA3 HSPA1L RNF126 SMIM23 NUDT7 RBM27 OLFM1 LENG9 TRIM4 PINK1 OVOL2 AUP1 TRIM2 SCGB2B2 ACSM2A RMND5B XPOT AMER1 TTC8 BLM FAM3B MS4A15 RIOK3 LNX1 RPS14 INO80B MUC6 TMEM183A GPR174 XPNPEP3 USP35 ZC3HAV1 CTSG NDRG2 FCRLA SLC25A15 FSCN2 SKP2 CD6 MRPS27 GART ZNF782 PI4KB MBOAT2 MELTF CACNG3 EXOC5 WDR70 SYNPO KIR2DL4 SRP68 ASB1 OGFOD1 GRB14 INCENP MTHFR CXCL1 HNRNPUL2 MARCHF10 DAAM1 PYCR1 PDS5B ADGRE2 GOLIM4 EID1 CAT DDI2 RSF1 C3orf18 UQCRC1 ZIM2 TFAP2B EIF4A1 PELI3 GBP2 NUDT14 C1orf159 CDK13 ZNF143 LONRF2 CDK11B RNF19A FUBP3 ERFE DCAKD PRKCZ CCL2 DRC4 MVK SUN1 TXLNG AWAT1 TRAPPC12 KRT31 LOXL2 UTP14A CHST15 CA7 KREMEN1 KCTD15 CIRSR NDST2 ELK4 PCIF1 GCH1 UBE2S TMEM61 ARHGAP35 PPM1A MT-ND2 CRABP1 ITGAE SLC43A2 LATS1 GAREM1 WWOX TNIK ZRANB1 SERPINB9 DEFB1 MELK XPO6 BCLAF1 PRRX2 DPP6 WDR4 GPSM1 CNOT6 MYH2 ZSCAN26 RBM26 AK8 NUDCD2 ACOT9 H2AX LAT2 NAPRT TMED8 ZC3H11A SDHA GPR180 TMEM86A PDIK1L ESD KCNE1 GREM1 CD1A DCAF7 XRCC5 TRERF1 RORC GPR26 GGCX NT5DC3 CHAC1 ELOVL3 CEACAM5 KCTD18 RORA CD8B MDH1B STARD10 GEMIN4 YWHAE WAPL SEC31B TMEM115 CCDC186 MASP2 FAM81A AGPAT3 TNFRSF18 GTF2F1 S100A6 RNF208 CCSAP PIMREG SGCD LPGAT1 KIAA1755 PHB1 LRSAM1 MPND TMEM123 CUL5 SMC1A CHST4 MTOR PLEK2 PMP2 PTGIS PGM1 ANTKMT MYLK ST3GAL3 CERT1 OPHN1 DHCR24 SETDB1 DUSP16 COX7A1 TUBA8 PLPP6 NELFA SAMD4A DPP8 KIF2A ABCG2 ADCY7 MYH6 UBE2V1 BLTP3A ARCN1 TUT7 ACKR4 ILRUN PPHLN1 RFX2 THPO DTX3 IRAG2 C2orf68 PRRC2B NTMT1 SENP5 USP45 NEB RSPH9 TTLL7 EIF2D SHISA2 AIP HHIP BBC3 PTP4A2 TP53TG5 TAOK3 BMAL2 ZBTB47 EIF4E MAP2K6 ECE2 GAS2 PLCB1 CCDC47 LRTOMT PADI4 CDX4 TM4SF1 OGDHL EZH2 NR1D2 RAB11FIP5 TYMS SURF2 LGALS3 COLQ PLEKHF1 HCLS1 VWCE CLUH KLHDC9 NRN1L FAF2 PCLAF PCID2 HSPA13 TNFRSF12A INTS6 PPP6C AKIRIN2 FOXC1 TMPO PTEN OLFML2B ST6GALNAC3 ELL3 NUAK2 LY6H CCDC86 YWHAQ ZNF26 ARB2A CBX8 PPFIA4 DENND3 CCDC149 ZC3H12D PRKAA2 LARP4 SOCS7 ALG10B CLDN1 NDFIP1 TMED3 PYROXD1 TAPBPL ST6GAL1 EFCAB14 MTUS1 HP1BP3 RPL3L UBXN10 MPV17 KRTCAP3 ATP6V0E1 TRAPPC9 ZNF572 PIGT TAFA5 RELL2 OPN3 STK4 MIEF2 KDM3B RECQL4 KIAA1958 ORAI2 TMEM11 FDXACB1 AZIN2 HMGB3 CEP72 FAM114A1 RUNX3 NLGN2 TXNDC11 GSTP1 CAST ZNF703 IRX5 MCTP1 RECK ATP6V1C2 UQCC3 LUM GDF15 RBM7 KIAA1217 SIRT1 MLKL RNF213 CLN5 SMDT1 ZNF800 TMSB15A REEP5 LRFN2 PKD1L2 ZNF30 RMND5A CHI3L1 CDYL2 ADPRHL1 MRPS10 ALX1 SAP130 NABP1 NFIB COTL1 ASMTL H2BC26 IQCN IKZF4 ZNF438 EFNA1 SLC44A1 CIART WASHC1 ACAA1 SCARA5 ZNF704 MARCHF1 SLC16A3 GGT1 CRHBP SHB ZNF821 CSRNP2 TMEM106A CEP97 NKAIN2 ACAD10 INTS11 KCNMA1 COLEC11 CHRNB2 FAM181B EEIG2 CLASRP PSMD5 COPA OR7C2 CELSR3 PUM2 NCOA2 ZWINT GHDC ANP32D HEY1 RPL15 MKRN1 TINF2 GMFG SKIL BCL6 SYBU SLC25A37 KCNS3 KLK10 ZNHIT1 HTR2B GARIN5A XRN2 RSPH1 ABHD5 WAS KMT2E AZI2 BPHL CBLB INAVA TMC8 IGFBP4 PRDX2 CISD2 CEACAM6 SFXN2 ROBO4 SLC36A4 PGAP1 NECAP2 PTX3 ANGPTL5 NENF PSMC3 SERTAD2 ANKRD18A CACUL1 PDCD4 TK1 CDCA8 UBQLN1 LRRC36 TUB RNF112 ATOH7 LRRC47 SLC25A14 STARD3 PXYLP1 UVRAG CLN8 BHLHE41 CIRBP SPMAP2 INO80D MMS22L USE1 DPP4 PRICKLE3 DCN HSD17B7 CYP2J2 ESPL1 AKR1A1 SEC14L1 PRR30 QRICH1 CEACAM1 S100PBP NTAN1 CHCHD6 NSD3 KCNMB1 ALG8 CNOT4 IMP3 SLC29A1 MAN2B2 DGAT2 SAYSD1 SLCO1B3 GLUD1 PDLIM5 PDE12 IL16 POGK SPNS1 AATF RNF13 BCL2L10 SELENOW TMEM254 GPR132 NTPCR STAT5B ERCC5 YIPF7 RHPN1 TNS4 RAB32 SNTB2 IGFBP2 UFSP2 DIP2A VSTM2A CDHR5 DEDD MTMR1 NDUFC2 SPTB KLHL20 NBN ESPNL TMEM144 MTG1 NUDCD3 POLH H4C15 EEF2K BAG3 GDPD5 PSTPIP2 KIT KIF5A PDGFRA CA5B ENPP1 PDK3 DCAF5 TMEM59L CLMN LDHB ALG2 COL5A3 SMAP1 MBNL1 SSUH2 EMC10 LMAN2 RIN2 PRSS36 ZBTB17 DRD5 RFC1 C20orf173 VASN CTPS1 GCOM1 HMCES PFN2 ZNF224 ABLIM2 WHAMM ACAD9 GDE1 TREML2 TMEM238 FAM162B CHRNA1 NUB1 PPP2R2D APPL1 KRT77 TRIP4 BRCC3 HNRNPK NDC80 HTR1D DNMT1 SAV1 RBSN ZNF718 SAMD9 ZNHIT2 C11orf86 NHLRC4 TTC38 BATF3 ACSL4 AFF1 PEX7 TIMELESS AP4M1 ZNF484 WNT6 AQR ARHGEF26 C10orf143 COPS8 USP22 DHX9 ACVR2B RALYL GUCD1 ACAA2 CD1E CD3G SMIM24 MRPL41 STC2 GON4L CYP24A1 CSF2RA PIP4P2 PPP6R2 CDC42EP2 ASPSCR1 STT3B HNRNPL TRIM10 MXD4 MEGF10 DDAH2 RPL13A ZBTB8A SH2D1A CAND2 SNX29 LGALSL SMG6 TP53AIP1 SMIM7 EMP2 COQ6 KDM5A VMA12 PRKG1 OR5V1 CCDC97 METRN EPS8L3 UBE3A ATG9B HSD17B14 MNX1 STEAP3 ZMIZ1 STX5 TASOR SMARCA5 SLC35H1 HLF CRYL1 EMX2 MYO15A UBA6 CDKN2B TRIM17 FIRRM MPIG6B FERMT1 SUPT4H1 COPZ1 DNPH1 ATOH8 ASIC1 SRRM3 SLC43A3 ARHGEF6 FLYWCH2 MDK LGALS8 MTMR8 PCYOX1 MAGOH MIIP HP SPHK1 SLC25A44 GPR20 DFFB ZNF565 NR3C1 OR51B4 GPR146 KRT14 PIK3R1 CTSF ZNF80 TLK2 HMBS LHX6 SNORC OCM2 CHMP2B NCBP2 ADAM29 GLDC FTHL17 MPP7 PRND CYP4F8 SGTA OBSCN TOR4A TNNI3 GCGR NIT2 CPLX3 CCDC179 MAPRE1 CPSF7 ASB2 FAM174C CHMP2A LOC728743 MMP11 RBM43 PCOLCE2 MBNL3 TMPRSS13 ZNF770 KIF4A MORC2 RRAGD NICN1 LAMB3 PRKDC TREX1 CCND2 QTRT2 NDUFB7 SLC1A4 ADAM10 RPL19 PTGFR LEF1 TMEM14A TMEM121B TICRR KBTBD2 USP49 EBP PSD3 FABP6 EDA2R CPNE4 NPY5R PCYT1A HSPBP1 FEN1 TRABD2A MICAL2 HS1BP3 CDC7 RNF217 H2BC21 USP31 ETS2 ITIH5 PSG7 ATG16L1 OSBP METTL4 KLK15 PI4KA RPN1 PSORS1C1 MYEOV NMNAT3 BNC2 BCL2L14 YPEL4 DDR1 PDLIM4 POGLUT2 ST8SIA3 KCNJ8 PLA2G3 SLCO4A1 ERCC6L2 TSPAN8 ABTB2 KANSL3 ZBTB43 SYTL1 IGH NHLRC2 UMPS FUNDC2 SKAP1 PCDH20 ZNF577 CCDC146 BTBD9 FOXQ1 F5 BCKDHB TRIM14 RCOR3 CCDC174 SNX21 RHOQ ATG3 SMC4 KLHL36 PUF60 SLITRK1 ZCCHC18 HACL1 PITPNA RAB7B KAT6A YTHDC1 IGFBP7 PPM1K PTP4A3 MT-ND4 H2AZ2 FBXO32 MX2 STMN2 ACER1 ANKFY1 REV1 CEP55 FIS1 FOXJ2 RBMS2 APOC1 GNAI1 ANKH PPME1 BTF3 KRTAP4-11 CHRNA6 RBAK SVIL FADS1 KMT5C E2F3 SMPD2 AGPS BST2 SERPINA3 ELFN2 ZKSCAN7 CNTN3 DHRS9 SLU7 ATP10A BCL2L12 POLD2 MAN1B1 YAP1 VAC14 HECW1 MAB21L3 WNT4 SLITRK2 FOXS1 EED TIMM8A FAM13A RPL9 HIF1A HYKK HS6ST2 HTR4 PCBP2 TNIP2 PTGER3 BMP1 PON3 ANK1 SAMD5 PPFIA3 NEUROD4 DOCK7 PCNX2 CBLL2 ZNF189 FBXW7 ACOT2 SCGB1A1 MSI2 LZTS1 TRIM27 FOXD2 SIL1 IRF2BPL ECT2 MCM2 PIGC TC2N P2RX2 ATP7A ANKS4B RAB1A NCKAP1 C2 CAMK2G APBB1 ERGIC2 RNFT2 SF3A3 FAM47A THAP3 LPA MAU2 ADD1 TAPBP MSMO1 GRAPL NAP1L5 PLIN2 PGAP2 TMEM217 CTTN TMEM168 PHF12 ALKBH7 CHRM3 ZNF519 H2BC5 MAB21L2 PDPN OSGIN1 PCED1A GK MED1 ZNF613 HINT2 RASA2 PPIH FGD4 GSTT1 SEPTIN12 ZNF658 MAT1A TAS2R1 ARV1 ADGRA2 INKA1 SLC48A1 FITM2 TIGD5 PPFIA2 RNF26 RNF135 TMEM158 FRAT2 IFT27 CACNG7 MLLT10 C4BPB CTDSPL RHNO1 OSTC SUSD1 MESP1 HDAC5 MKNK2 NAPEPLD HSPA8 GDF2 HARS1 PPP1R8 TRIQK ADAM22 TTYH1 DCAF12L1 LRIG1 UBE2D4 ZBTB14 CNOT2 MYOCD SLITRK4 WNT5A SMPDL3A LMNB1 CCDC134 OSTM1 IFIT5 GEN1 COMMD4 CAPN13 RASGRP2 RUBCNL ANKS1A LMTK1 PDXK ENOSF1 TRAK2 VSIG1 HMCN1 ADCY9 SERINC3 COL23A1 HTR2A GSDMA NUDT3 RAB43 USP5 HPSE2 CCDC40 UBXN8 AZU1 CFH MMP3 MCF2L PSMB2 GPRC5D PRSS12 STX8 BEND3 SEZ6L2 CRLF1 CDC14B PHYH BASP1 UST KYNU KPNA2 HSPH1 NFIL3 ZKSCAN1 RASGEF1A SIPA1L3 LRWD1 ZNF20 NR2F2 MRPS18B CHADL DNHD1 ARFRP1 PDLIM3 STARD8 IGDCC4 ENTPD7 PXMP4 ELOVL5 ADAMTSL4 CCDC178 C1QL3
Column: srep42899-s2.xls-2698_different_mRNAs-Unnamed_9
Caption: Supplementary Dataset 2

Paper: PMC5314349 (part 1 of 2)
